Paper: PMC6753928
Source: Rummagene, which extracts columns of genes from supplementary tables. Genes are given as human symbols even where the study used another organism, and not in the table's order.

Column: peerj-07-7696-s009.xlsx-Sheet1-Unnamed_1; peerj-07-7696-s009.xlsx-Sheet1-Unnamed_8; peerj-07-7696-s009.xlsx-Sheet1-Nervous_system; peerj-07-7696-s009.xlsx-Sheet1-Unnamed_22; peerj-07-7696-s009.xlsx-Sheet1-Unnamed_30; and 1 more
Caption: system. The corresponding gene lists of RBPs relevant for each system are presented in **Table S2**  The gene lists of RBPs relevant for each system  Click here for additional data file
Genes (794): RPL23A HBS1L SRBD1 EXOSC7 SNRPC RPS27L PAPOLB RBPMS2 EXOSC5 CSTF2 ATXN2L RBM38 CARHSP1 FTSJ3 EXOSC3 BCLAF3 HENMT1 IPO4 RPLP2 RPL29 CCDC86 EFTUD2 RRP9 SNRPG TDRKH PTGES3L-AARSD1 MRPL16 R3HDM1 EPRS1 SF3B6 NONO MECP2 RPP14 EMG1 APOBEC4 ADAT2 DDX53 OAS1 EARS2 RANBP2 PHF5A ESRP1 IFIT1B IGHMBP2 NOP58 METTL1 EEF1A2 EEF1A1 RPS4X MAGOHB DKC1 TNRC6C CNOT6 DDX47 TUT7 POLR1G HNRNPCL1 NPM2 TBL3 SRSF12 RPS15A POLR2I APOBEC3F AGO2 DDX28 NOP16 UNKL R3HCC1L FASTK CELF3 MEX3D RPL41 IFIT5 TRIM21 RPS27A AARS1 SRSF7 ENDOU ELAVL4 EIF4G1 TRMT10C PUM3 JAKMIP1 ELAC1 DUS3L TDRD6 INTS7 DDX43 CALR3 TSR2 RPL38 RUVBL1 NOL10 ERN2 MAEL OAS3 TLR7 MTO1 ZC3HC1 PABPC4L SMAD6 SECISBP2L RBM47 MRPS22 EIF6 STAU2 MRPL23 ZNF579 SNRPE XPO4 DDX27 SNRPN OASL RPS2 RBMS2 RPL7 PUS1 EXOSC4 ENOX2 RPUSD1 ATXN1 NPM3 ZNF106 DZIP3 ERI2 RPL5 CIRBP DDX60 SPATS2L CARS2 ERN1 POP7 DHX32 RBMXL2 ANGEL1 EIF1B RBMS1 BRCA1 ZGPAT FARSA ZMAT5 YBX3 YARS1 SRRM4 PPRC1 MEPCE GTPBP3 DENR DZIP1L GAPDH BOP1 NOM1 CTU2 TUT1 PTBP2 GTPBP2 NCBP2 NOC4L NOP10 MRPL19 RPS5 ERI1 MRTO4 VARS2 RSRC1 CPSF3 NOLC1 ELAVL2 RAVER2 TENT5A CNP RIOK3 TAF9 NOL11 RPL27A TNRC6B RPL8 TEFM MRPL21 RPL3L RPS14 G3BP2 BOLL GTF3A RBFOX1 CPSF4 TDRD15 DUS1L RBFOX2 MRPS28 SNRPA1 ZCCHC2 RANBP17 MEX3C TNRC6A EIF2S2 NOL3 IARS1 PNO1 ZC3H3 ZC3H10 RPS3A RPL36 SBDS NARS2 SCAF1 RNASEH2A MOV10 TRMT10A TARBP2 EIF4B RPL35A ADAD2 EIF5A2 RPS6 UTP11 REXO1 EZH2 RAE1 DDX3Y YARS2 AUH CNBP KHDC1 FBLL1 EEF1AKMT2 RPL18 CDK5RAP1 RBPMS TRMT6 NSUN5 NOB1 PABPC1 MRPL55 DDX56 RRS1 ZC3H12B GEMIN8 RPS20 SMAD7 PRPF38A EIF3B ENDOG RPL18A ZCCHC24 PABPC3 OAS2 RPS15 HELZ2 TDRD1 TLR8 GEMIN7 PATL1 DDX10 PABPN1L RPL15 CD2BP2 MRPL12 SAMHD1 C1QBP SETD7 TXNL4A UHMK1 RPL23 ANG URB1 LSG1 RBM28 SRPRA RARS2 PNLDC1 IFIH1 PRPF4 RPSA RPP25 LSM7 PPAN MRPL57 FXR1 HEATR1 MAZ DNMT3B A1CF ILF3 RBM19 INTS8 RBM3 HINT3 RPS3 MRPS31 MKRN3 DNMT1 SARNP MRPS24 CWF19L2 HNRNPAB CPEB4 TST WBP4 PSIP1 MTIF2 CPEB3 C2orf15 GFM2 USP39 BZW2 POP5 TSEN54 RPL28 THOC6 RBMS3 RPL3 ZMAT3 RBM44 LAS1L UTP14A CTIF IFIT1 PCBP3 LARP4B CPSF4L GRSF1 CNOT11 MBNL3 RPL12 NOVA2 RPL10 PARP4 MRPL36 NOC3L MARS2 APOBEC3G EIF4E3 BARD1 SLBP DROSHA CSDC2 TDRD5 RRBP1 RPS29 RNASE10 MBNL1 POLR1E MRPS12 C11orf68 TENT4B NUDT16L1 MRPL11 PURG TSFM SNRPD2 RNASE3 DDX51 RBM11 TERT DNAAF6 MRPS26 FARSB POLR2H POLR2J3 SMG1 PRDX1 NOP53 UPF3B INTS9 MYEF2 ZC3H8 NANOS1 RNF17 WARS1 LARS2 FBXO17 DCAF13 RPL35 ZNF239 POLR2J RPP40 CPEB2 MRPS30 UTP3 PABPC5 MRPL32 IFIT2 PES1 PUSL1 ALYREF TRMU EIF2AK1 SMG5 GSPT1 PTBP1 RPS9 LSM11 LUC7L2 CMSS1 IGF2BP1 PSTK RALYL TARS3 XPO5 PUS10 RRP1 TRNAU1AP PIWIL1 RPS26 UPF2 CPEB1 TARS1 MOV10L1 CELF2 TDRD10 MRPS15 XPOT SMG9 RPL26L1 EIF4G3 BZW1 EIF1AY ZC3H12A YTHDF1 TRMT2A RPS8 MEX3A PATL2 MRPL47 AEN DCPS ISG20 RNASEL MRPS23 ARL6IP4 LIN28A PRIM1 LSM5 HABP4 LONP1 NUDT16 ADARB2 POLRMT MRPL34 QTRT2 PPIH MRPL33 TIPARP RBM7 DARS2 MATR3 WARS2 WRAP53 NOL6 SUGP2 EIF4A1 TRMT1 RAN RTL3 MSI2 RPS12 RNASE7 PRPF6 SPATS2 EIF3I RBM34 LRRFIP1 DAZL MRPS25 RBM43 IPO13 EIF4E1B MRPL24 RNASE13 AFF1 SF3B4 TRIM56 RPS19 FBL TFIP11 NSUN7 ZNF768 MRPL30 DHX34 RPS25 RPL24 MRPL15 RPL17 WDR43 PAN2 LSM1 RNASE2 PDCD4 GFM1 CAVIN1 PDE12 CRYZ TRMT13 LARP1 RPS16 POP1 SIDT2 RPS4Y1 RALY POLR2F NSUN2 RIDA IGF2BP3 PNRC2 ELAVL3 QKI NIFK TSEN34 MRPL14 EIF5A SEPSECS BYSL MRPL13 PRPF40B WDR12 DZIP1 NKRF XPO1 RBMX RPL34 LSM4 RPS13 CLK2 NCBP1 RPL30 GPATCH4 RPL6 NR0B1 CELF4 EIF5 ADAT3 FASTKD5 CLASRP THOC3 PUS7 EIF4A2 SNRNP25 TRUB1 MRPS6 RNASET2 RPLP0 TARBP1 SNRPD1 ZNF473 DDX21 TNPO2 DDX49 ENOX1 RNASE4 EIF2S1 RPLP1 RPL9 INTS12 TDRD9 EEF1E1 TRUB2 REXO2 MSI1 NXT1 MIF4GD PCBP4 MRPL49 SND1 RPS23 NUFIP1 BICC1 RUVBL2 RPL39 STRBP RPL27 HTATSF1 SNRPF MRPL37 INTS6L EIF2S3B GTPBP4 RIGI PARP1 DCP1B PPARGC1B RPL10L TFB2M RPS21 KHDRBS3 PTBP3 GLE1 NCBP2L PIWIL4 ZC3HAV1 TRIT1 RRP12 CPSF1 RPS28 TARS2 UTP20 NPM1 EIF4A3 RNF113B NOCT DDX4 PRPF19 LSM12 IFIT3 SRPK2 ZC3H12D SLIRP RPL10A PLD6 RBMXL1 KHDRBS2 EIF3M UBAP2L NUTF2 BRIX1 GNL3 NAA38 ARHGEF28 QTRT1 DDX24 FAU AIMP2 ZFP36L1 APOBEC1 IREB2 PABPC1L ZC3H6 ZFP36 SMAD1 ZFP36L2 DQX1 ELAC2 PTRH2 PRORP EIF2B3 NYNRIN TSEN2 UBAP2 MRPL51 EXOSC2 EEFSEC SMAD3 RBM24 DHX37 TRIM71 NMD3 U2SURP DYNC1H1 DDX60L IGF2BP2 PIWIL3 PIWIL2 SRA1 RPS27 HNRNPA1 ACO1 EIF3E DDX55 LIN28B RNASE6 DUS4L EEF1G ADARB1 MRPL41 YBX2 NXT2 MRPL3 ASH1L PNPT1 ZC3HAV1L CELF5 SNRPB MRPL46 MEX3B CDC40 RCL1 DICER1 MTG1 PUS3 EXOSC8 RNASE1 REPIN1 NXF3 LUC7L MTRF1 LRRFIP2 NAT10 YBX1 CLK4 DHX40 RBM20 POLR2G U2AF1 NOP56 RPL39L LARP1B PPIL3 RAVER1 NSUN4 RPL19 MRPL4 RPL13A TLR3 MRPS35 CTU1 L1TD1 WDR4 SNRNP40 XRN2 AFF3 TRDMT1 POLR2L RSL24D1 EIF5AL1 TTF2 APOBEC3H NSUN6 PEG10 RIOK1 PTRH1 URB2 ZC3H12C AZGP1 LARP6 EIF3CL GEMIN2 EEF1B2 CALR R3HDM2 RPL22L1 ILF2 TFB1M PRKDC MARF1 MRPL17 RPS7 RPL13 SMG6 EEF2 ZCCHC14 EIF3L TRPT1 CELF6 WDR3 NOVA1 EXO1 RPS10 ZNF598 RNASEK SARS2 EIF2B5 DDX25 PURA SMAD9 TDRD12 SIDT1 TRMT112 FXR2 RPS11 PARP12 TNPO1 MVP ZNFX1 PAIP2B IPO5 LARP4 DDX39A ZFR2 GATB SMAD5 NANOS3 MRPL39 SAMD4A NOP2 TRMT61A ZCCHC9 APOBEC2 CARS1 FASTKD4 SERBP1 ZNF385A ZC3H13 ESRP2 MRPS34 PPARGC1A RPL32 DDX31 MBNL2 RPL21 WDR5 RP9 FASTKD1 TCOF1 RBM46

Column: peerj-07-7696-s009.xlsx-Sheet1-Unnamed_2; peerj-07-7696-s009.xlsx-Sheet1-Unnamed_9; peerj-07-7696-s009.xlsx-Sheet1-Unnamed_16; peerj-07-7696-s009.xlsx-Sheet1-Unnamed_23; peerj-07-7696-s009.xlsx-Sheet1-Unnamed_31; and 1 more
Caption: system. The corresponding gene lists of RBPs relevant for each system are presented in **Table S2**  The gene lists of RBPs relevant for each system  Click here for additional data file
Genes (793): RAN SRA1 MRPS28 RPS4X EIF6 TARS3 RBMXL1 SERBP1 CARS2 BRIX1 TRMT61A NUTF2 CPSF3 RNF113B GEMIN8 BOLL RPS27L EIF4G1 NAT10 NOP16 PURA LSM5 ZFP36L2 ERI1 DHX34 TRMU RPS5 RAVER2 UNKL RNASE6 AUH IFIH1 DZIP3 RBM46 PNLDC1 EEF1A2 STRBP PATL2 ILF2 PRPF4 CTIF SRSF12 NANOS1 POLR1E ADAD2 MAZ DNMT3B GNL3 NOLC1 NOB1 EIF5AL1 POLR2H INTS12 QTRT1 NOCT MRPS22 PNRC2 RNASEL LRRFIP2 NOVA2 KHDRBS3 SUGP2 TRIM71 IREB2 RNASE13 TRIM21 RPS3 RPL34 RBMS2 NOL3 GATB SNRNP25 RPL22L1 SMAD7 RPL13A MRPL14 PCBP3 RPS3A APOBEC4 GFM1 SRSF7 SMG6 NARS2 SNRPB MRTO4 NUDT16L1 TEFM CPEB2 MBNL1 CWF19L2 SNRPF RARS2 ASH1L DDX39A HNRNPA1 RUVBL1 TFIP11 RPL27 CPEB4 FTSJ3 MRPS30 REXO1 AEN ZNF768 EXO1 CELF4 RPL21 PPIL3 MRPS15 SAMD4A CRYZ ADARB2 PATL1 CPEB3 TRNAU1AP RNASE10 MRPS31 LIN28B ACO1 CPSF4 ESRP2 EXOSC7 SNRPN RBM19 ZCCHC2 NANOS3 ADARB1 UBAP2L RPLP1 IGF2BP2 DDX21 SNRPA1 XPOT SECISBP2L POP7 PEG10 TRMT6 PRPF6 PTBP3 MVP DDX4 CSDC2 SMAD9 RBM44 RBMS3 MRPS34 EIF4G3 POLRMT MOV10 PPARGC1B PRPF40B EIF4A3 YARS1 EIF4B TRUB1 FASTK RPS27 ERN2 NYNRIN EXOSC5 THOC3 PSIP1 YARS2 ZNF579 PURG ADAT3 RPS2 TARBP1 TARBP2 ENOX2 SNRPD2 ATXN1 AK6 ATXN2L WBP4 LSM12 POLR2J SMAD5 RBPMS2 MRPL33 AARS1 MRPL16 MRPL30 MECP2 RPL28 ENDOU PTBP2 ZC3H13 GTPBP3 ISG20 CALR3 IPO4 EIF2S1 R3HDM2 RPL35A SF3B4 RBM20 DUS3L FMC1-LUC7L2 TRPT1 OAS3 BZW2 ZNF598 TRMT2A NPM3 RBPMS IFIT3 RPL29 HABP4 GARS1 EARS2 TSEN34 GFM2 CIRBP METTL1 IGF2BP1 ZMAT5 LARP6 EIF3E RNASE3 NXF3 CPSF4L EIF3I TRDMT1 RPL26L1 RPL30 PIWIL4 UTP3 MTRF1 RRS1 DCAF13 TFB1M CELF6 LARP4B SBDS TUT7 MIF4GD ZC3HAV1 EEF1E1 DNMT1 PPAN RBMXL2 KHDC1 DDX27 RPS27A SMAD3 SPATS2L NUFIP1 RPL36 HENMT1 GSPT1 PABPC1 NOC3L ILF3 HNRNPAB GEMIN2 RBFOX1 PUS7 FARSA LARP1 RBM11 TST MRPS6 AGO2 EIF2AK1 ZNF106 POLR2L URB1 PRDX1 INTS9 TNPO1 QKI NONO BZW1 GTPBP4 JAKMIP1 NKRF MTO1 CCDC86 TSEN54 SNRPE ZMAT3 MRPL17 THOC6 MRPL3 KHDRBS2 CNOT6 SNRPC PRORP TLR8 EFTUD2 MRPS12 CARS1 RPL38 BRCA1 ZNFX1 XPO4 ENDOG TDRD10 PDCD4 EIF3B TRMT10C SNRPD1 APOBEC2 WDR4 ZC3HAV1L SRBD1 RIOK1 ZFP36L1 ZC3H6 RSRC1 ZGPAT CDK5RAP1 RPL12 LRRFIP1 PABPC3 R3HCC1L CLK4 UTP11 DARS2 SETD7 NOP10 RRP9 EEF2 MRPL36 AZGP1 WRAP53 RUVBL2 DDX55 TENT4B ZCCHC9 ELAC1 MRPL37 UTP14A PPARGC1A IPO13 LAS1L CTU2 RPL39 NCBP2L RPL6 TIPARP CDC40 MRPL51 MRPS35 INTS6L TTF2 EIF4E1B YBX3 MRPS26 RANBP2 MRPL49 LARP4 NR0B1 GAPDH TRMT13 ZFP36 FXR1 RPS23 NPM2 RPL39L FASTKD5 A1CF PARP12 NOL10 DAZL FAU PPIH TLR7 U2SURP RIGI EXOSC4 MEX3C GEMIN7 TCOF1 MRPS24 RBM28 WDR12 PLD6 RBM34 QTRT2 DDX28 UPF3B RSL24D1 MRPL19 FBLL1 LSM7 DHX37 EEF1G EIF5A MEPCE PRIM1 SMG5 ZC3H12D CELF3 UHMK1 ANGEL1 RPS9 PAPOLB RPL23 DQX1 C11orf68 MRPL47 MRPL11 NMD3 DUS4L RPS4Y1 IGHMBP2 RNF17 RPS19 PUM3 RNASEH2A ERN1 RNASE1 TNRC6C ERI2 LARS2 PHF5A ZC3H12B SARNP LSM8 DHX40 RPS15 MRPL41 MBNL3 PRKDC MSI1 NOL11 CAVIN1 NOL6 PNO1 MARF1 SLIRP NCBP1 TDRKH MRPL21 TRUB2 INTS8 RPL41 OASL DDX49 SMG9 TBL3 RBM7 RRP1 RBM3 MRPL34 SMG1 DCPS RRBP1 PPRC1 AIMP2 OAS2 SIDT2 MRPL15 MRPL12 POP1 RPS12 MBNL2 SLBP EIF1B NOP2 MRPL13 MOV10L1 NOP58 DDX47 AFF1 RPS14 EIF4A1 DUS1L CPEB1 LUC7L SF3B6 RPLP0 AFF3 LSM1 NOP53 WDR3 TRIM56 TNPO2 ELAVL2 XPO5 PUSL1 DDX43 MRPS25 MRPL32 RPSA RNASE2 RP9 SIDT1 TDRD12 STAU2 CALR RAE1 RPS15A RPL13 PTRH2 NUDT16 PUS10 ZNF385A DHX32 RPL32 RBM38 REXO2 DDX25 PRPF19 CTU1 RCL1 CNBP PIWIL3 SRRM4 PABPC5 XRN2 SRPK2 RPS28 MRPL4 SRPRA PTGES3L-AARSD1 RPLP2 ZCCHC24 MRPL57 RNASE4 PUS3 NOM1 RNASEK TSEN2 TSR2 PDE12 SND1 RPL17 EEF1A1 YBX2 MRPL39 RBM43 ENOX1 NOVA1 NSUN4 EEFSEC EIF3L EIF4A2 TENT5A NAA38 PABPC1L TDRD6 SEPSECS HELZ2 URB2 TRMT10A ALYREF DDX56 MRPL55 R3HDM1 MEX3B RPP25 HEATR1 DDX53 G3BP2 NOP56 RPL5 MRPS23 NSUN6 TRMT1 RPL10A TDRD15 TNRC6B UTP20 TERT DCP1B VARS2 APOBEC3F CLK2 EIF2B5 RPL18A PIWIL2 ELAC2 PTRH1 PAIP2B RPL8 BCLAF3 IFIT1 RIOK3 NSUN2 SMAD6 FXR2 RPS25 MKRN3 NPM1 MYEF2 PES1 RPS26 RPL24 RPS29 RPL9 DDX10 RNASE7 GTPBP2 POLR1G RPL19 IPO5 TDRD9 GRSF1 ZC3HC1 LIN28A PARP4 NIFK TARS1 CNP MEX3D HNRNPCL1 DDX31 IFIT1B DENR GPATCH4 USP39 DROSHA EIF2S3B MATR3 DICER1 PABPN1L MTIF2 YTHDF1 DDX3Y RPUSD1 PUS1 SAMHD1 RPS10 ZNF239 EIF3M FBL BYSL TDRD5 MRPL23 RAVER1 CMSS1 ADAT2 WARS1 DDX24 PTBP1 IARS1 ESRP1 TDRD1 CARHSP1 HINT3 ARHGEF28 TUT1 DDX51 EEF1B2 RTL3 EIF5A2 RPP40 TRMT112 RANBP17 RNASET2 NXT1 NCBP2 ZC3H12C NSUN5 EXOSC3 NOC4L FASTKD1 U2AF1 GTF3A RPL3 TRIT1 ZFR2 ELAVL3 ZC3H8 SNRNP40 WDR5 REPIN1 EXOSC2 NXT2 EIF2B3 CELF2 LSM11 WDR43 MSI2 C1QBP LSM4 UPF2 OAS1 RPP14 GLE1 EIF3CL PAN2 MRPL24 BARD1 PARP1 YBX1 CNOT11 RPL27A INTS7 EIF4E3 IFIT5 DDX60L DDX60 EZH2 DYNC1H1 MARS1 EIF1AY BICC1 RBM47 RPS21 RBFOX2 TLR3 SARS2 RPL15 SNRPG ZNF473 RPS11 IFIT2 DZIP1 DZIP1L RPL35 POLR2I MAGOHB SPATS2 ELAVL4 BOP1 EIF5 POP5 LARP1B CD2BP2 ZCCHC14 APOBEC3H TFB2M RPS7 RBMX POLR2G PABPC4L RPS6 LONP1 UBAP2 PRPF38A NSUN7 ZC3H3 RPL23A MARS2 TNRC6A ARL6IP4 ZC3H10 POLR2F IGF2BP3 RPS8 RPS16 HBS1L RPS13 EEF1AKMT2 CELF5 CPSF1 XPO1 RPL10 RPL18 RALY TSFM EPRS1 FASTKD4 LSG1 PNPT1 RPL10L FARSB EIF2S2 SCAF1 PSTK APOBEC3G RRP12 HTATSF1 RBMS1 L1TD1 REXO5 RIDA RBM24 RPS20 WARS2 RPL7 MEX3A MRPL46 APOBEC1 TARS2 SMAD1 CLASRP EXOSC8 RALYL ANG DNAAF6 ZC3H12A TXNL4A PCBP4 DKC1 PIWIL1 RPL3L MAEL CSTF2

Column: peerj-07-7696-s009.xlsx-Sheet1-Urinary_system
Caption: system. The corresponding gene lists of RBPs relevant for each system are presented in **Table S2**  The gene lists of RBPs relevant for each system  Click here for additional data file
Genes (5): C6 C3 C4A C2 C5

Column: peerj-07-7696-s010.xlsx-CHOL_M-geneId; peerj-07-7696-s010.xlsx-CHOL_N-geneId; peerj-07-7696-s010.xlsx-CHOL_T-geneId
Caption: M and N stages. The gene list for each corresponding module is presented in **Table S3**  The gene list for each corresponding modules for CHOL and KICH  Click here for additional data file
Genes (532): REEP2 ZNF229 UVSSA GOLT1A SIM2 SHISA4 SPPL2A TTF2 SLC46A1 C4B MSANTD1 H3C6 NME9 PCDHGA1 PDE5A N4BP2 DCPS MMP16 FNDC3A RASAL2 SPATA20 PLCD3 MTCL1 PCDHB8 SAMD5 CCNJL ADAM10 FASN JHY DMKN ABCB9 TMEM87A NNT FAM86B2 CRYBG2 PGM1 FAM9B TRIB1 NR1H4 IRAK1 FOXJ1 PLEKHH2 PLPPR1 MYEOV B4GALNT2 DSEL NRG1 ALDOA TPRG1 IQGAP1 TNS2 MYBPH KSR2 TNNI1 POLR3D MCF2L2 NUDT7 MATN2 SLC38A3 IL18 GPR3 CLDN14 ACTL8 NKX2-5 FIGN PTPN14 SLC22A15 PPEF1 BMAL2 SHMT2 LCA5 ERBB4 ACO1 RYR2 SULT1A2 PPP1R3G ZNF283 NXPH4 CFAP74 BRI3BP OTP RGPD1 TBC1D16 GPR107 HACD1 IGSF10 C1RL WIPF3 SLC6A8 NT5C3A VANGL1 GAS2L3 UNC119B HS3ST3B1 CHPT1 MYO5C PKM TTLL9 MYCBPAP ELF4 CLEC18B COX6B2 GLIS2 PTPRF TESC SPINK13 PTHLH ATRNL1 RHOV DNAL1 MARK1 CARNMT1 ZSCAN23 MEIS2 C3orf80 FGD6 ZNF273 ZNF404 PDE4A SPRING1 NRARP LOC102724428 NBEA KCP ACTC1 PMEPA1 IFT81 GAREM2 ADGRB1 TESMIN UBXN8 TGFB2 PFKFB3 CEP170 CEP112 ARHGEF10L DOK7 ACSS1 MYOF SIPA1L3 PCDHGC4 ATP6V0D2 LRIG1 GABRP CTXND1 SLC38A1 TIAM2 SRRM3 CEP126 SLC22A12 TPSG1 SCD FANCG RARG CYP19A1 MPDZ ACOT6 TNFRSF10C ROR1 PAPPA FH DNER ZNF532 ARHGAP35 FSCN2 POMT2 APBA2 PRDM12 FLRT2 H4C14 SCMH1 SYNGAP1 LGSN COX19 EN2 CSGALNACT1 PUS7 MCM3 KYNU ENTPD5 GABRG3 SLC6A9 KCNN2 RASSF6 TUSC3 CCDC38 ZNF547 LIMK1 TTYH2 MAP1B CITED1 NT5M GIPR ADCY6 FAM81A HGFAC KCTD7 CEACAM7 FMNL2 COLGALT2 SERPINA1 JRKL THSD4 H3C13 SAMD15 SLC6A17 TCIM HNRNPA1 CNGB1 C4A PRKD1 PTPRE PLEKHG4B JPT2 SERPINA3 MMACHC TIMP2 ATP8B3 FAR2 PFKFB4 SHFL ZNF594 NRG3 PCDHGA9 NPTXR CD109 DSC3 SLITRK4 RAI1 TP53TG5 ZNF135 NRM ERP27 ST3GAL6 CS ITGB1 CACNB4 CUL7 YBX3 RASSF4 FAT3 ADHFE1 DRC1 PPP1R14C ZSCAN20 RLIG1 LRRTM4 HMGN4 TMEM143 CCN3 SYT8 ZNF701 IFFO2 GPR37 CLCNKB C8orf74 BICC1 LIMCH1 STK32A DPF3 INPP4B ZFP62 STARD4 CYP7B1 CSNK1G1 FSCN1 WWTR1 FAAP24 PFKFB2 LETM2 PCDHGB2 ZNF724 ADAMTS9 ADORA1 EIF4EBP3 CKM ZNF680 LMX1B KLC4 LONRF3 VSX1 SLC5A8 CXCL12 WNK4 EPHA1 GNAT1 KCNIP3 PDGFRL PSG5 SPATA18 RAB40A CEP290 CNOT6 RDH13 C8G NDUFAF1 FRMD4A UGT2B4 SLC25A25 PROSER3 TRIO AKT3 FRAS1 ABR NME2 NUP93 ANKRD52 CLCNKA CDIN1 ZNF432 TMEM163 SSBP2 KHDC1 LENG9 C19orf73 NDN KRABD2 CYP11A1 GSDMC ZNF766 MTNR1A NCOR2 PRDM4 LMAN1 SLC7A1 GOLGA6B PFKM EDA ECM1 HYAL1 LRIG3 CORO2B FAXC ATP1A3 PPARGC1A MYORG CCDC40 GRIP2 CRMP1 LRRC73 GLRB C8orf88 GNPDA2 AJM1 DAW1 ARMC3 FNDC4 ZMAT4 SORCS1 RGS20 SYT17 PANK3 CHRFAM7A RHBDF2 TMEM120A SLC38A2 GPLD1 RANBP17 ITGAV CTNND2 LDHB KLHL29 SMIM10L2A SPNS2 TBX15 RTL1 COL16A1 DZANK1 GRIK5 NSD1 FRMD4B SPRED1 EVC MAB21L2 ACLY RAB38 FAM135B MAP3K12 LYPD1 BAG2 MARCHF10 EDA2R C14orf132 ABCA12 DMP1 WDR38 SLC26A2 POLD3 FAM222B TOX CIMIP6 CHRND TRIM67 NECAB1 EVC2 WNT10A SPA17 ITGB4 ZNF530 MCTP2 GPC6 ZNF107 ZNF605 MAP3K1 CDK2AP1 B3GNT9 BBOX1 DRAXIN PCNX2 SYNGR2 ATP1B1 CFTR NALCN CACNA1D ARMCX2 ZIC5 KBTBD11 C5orf46 RBMS2 UBE2Z POR RIC8B SPSB2 PRR12 ZNF83 CHRNA7 ZNF678 IVD CES3 SPP1 CPNE9 ADGRG1 IBTK PCDHB2 COL7A1 KIF24 SHOX2 NFE2L3 SLC2A13 COL9A1 NCR3LG1 DNAH7 CIB2 TMEM25 SERPINA5 GATB FAM171A1 H4C5 KIF3A TTLL6 ZNF669 ALOXE3 CFI BDKRB1 ANKRD31 PAEP DMRT1 KRTAP5-6 LRRIQ1 CCDC8 UBASH3B PDE10A WDR91 FOXN4 SPMIP1 MTARC2 SNAP25 ZNF618 LRRC40 VWC2 EEIG2 JAG1 TFCP2L1 ALAS2 HAVCR1 KLRF2 ZP3 SDCCAG8 SLC39A1 ZYG11B FLNA MGAT5 CKMT2 CEP295 MYO1C FN3K STC1 MGST1 PSG4 C1orf53 SULT1A1 ACTR3C COX17 SLC35F3 ZNF300 IBSP ELAVL3 FAT2 TRIM35 C7orf57 GAS7 CDCA2 PPP1R3B CTSO PSD2 PCDHGA7 SEC16B PROM1 CLIP4 UGDH ANKRD7 GLS BEST4 SPECC1 NUMBL TP53BP1 PCDHB5 SYNGR1 PNMA8A UCN2 ADORA2B FADS2 CGB7 SIRT5 EFHB PLK5 JAGN1 ZNF112 BACE2 QTGAL HS3ST6 FHAD1

Column: peerj-07-7696-s010.xlsx-CHOL_M-geneSymbol; peerj-07-7696-s010.xlsx-CHOL_N-geneSymbol; peerj-07-7696-s010.xlsx-CHOL_T-geneSymbol
Caption: M and N stages. The gene list for each corresponding module is presented in **Table S3**  The gene list for each corresponding modules for CHOL and KICH  Click here for additional data file
Genes (530): SPATA13 MARK1 KYNU THSD4 WWTR1 TUSC3 TP53BP1 HGFAC ENTPD5 ACLY PRDM12 BICC1 CITED1 FOXN4 MYO5C MSANTD1 RASSF4 EVC2 NT5M TRIM35 RHOV MAP3K1 DNAL1 SLC39A1 NUMBL CYP19A1 SPP1 PPP1R3G SLITRK4 HS3ST6 H4C14 IBSP TIAM2 COX6B2 KIF24 DSEL PPP1R3B ABCB9 REEP2 PSG4 TESMIN SPINK13 ZSCAN23 LIMK1 FLRT2 GAS2L3 NDUFAF1 ZFP62 RANBP17 ZNF300 TESC FGD6 PTPN14 SLC38A2 NSD1 TTLL9 CDCA2 ACTL8 CPNE9 SPNS2 PCDHGA1 ALDOA DMRT1 JAG1 ZNF724 SAMD5 SLC6A8 LRRC40 ADGRG1 RARG PMEPA1 B3GNT9 FAM86B2 CD109 ANKRD7 FADS2 PROM1 CLDN14 ZP3 ALOXE3 CFTR SEC16B DOK7 PRDM4 NBEA SLC2A13 DRAXIN FAM222B PAPPA PCDHGA7 APBA2 TNS2 GRIK5 SPRING1 WDR38 SPATA18 SPA17 BRI3BP ITGB1 ATP1B1 ATP8B3 MGAT5 PCDHGA9 IFFO2 KCNN2 GRIP2 GSDMC FSCN2 C8orf88 QTGAL CSGALNACT1 EIF4EBP3 ADAMTS9 MYOF MATN2 FAM135B PPARGC1A CARNMT1 STARD4 ELAVL3 C1orf53 GOLT1A IVD PANK3 MEIS2 GIPR FAAP24 EVC KHDC1 PFKFB4 PROSER3 KLC4 KRTAP5-6 SLC22A12 SPRED1 SPATA20 KIF3A NR1H4 CLCNKB CHRNA7 TFCP2L1 MGST1 ADORA2B C19orf73 KCTD7 GATB CEP126 UCN2 ERBB4 MYCBPAP TTF2 ATRNL1 INPP4B SHISA4 UVSSA PLEKHH2 CDIN1 GABRP RTL1 CYP11A1 SNAP25 CFAP74 ZNF766 LGSN NME9 DCPS SULT1A2 PLCD3 IBTK ZNF135 CRMP1 BDKRB1 DPF3 COL9A1 ITGAV ZNF283 EEIG2 FAM9B POLR3D ZSCAN20 SCMH1 CTNND2 PTPRF STK32A ZYG11B PNMA8A ACSS1 RASSF6 IQGAP1 FNDC4 TMEM25 MTCL1 SYNGR2 VWC2 AJM1 CHPT1 HNRNPA1 PSD2 NNT ZNF605 C5orf46 SLC6A9 POLD3 CEP295 TNNI1 PPP1R14C ZNF404 TP53TG5 SIM2 HMGN4 DMP1 ZMAT4 ANKRD52 C4A LMAN1 PFKFB3 NRG1 MAP1B PGM1 MYBPH NT5C3A ZNF680 AKT3 H4C5 NRG3 PRKD1 COL7A1 CORO2B GPLD1 EDA TMEM87A C8G SPPL2A CS FIGN NPTXR MMACHC MTARC2 ELF4 TPSG1 KLRF2 RHBDF2 C1RL SSBP2 UGT2B4 RDH13 CCDC8 SULT1A1 SLC5A8 LRRIQ1 PKM SYNGR1 CACNB4 KCP DRC1 CDK2AP1 ZNF618 PDGFRL SYT17 MCM3 OTP COX17 EN2 ZNF532 VANGL1 LENG9 ZNF530 ANKRD31 TRIB1 GABRG3 CNGB1 CHRND SLC38A3 NRM NDN BMAL2 SCD CGB7 PCDHB5 PDE4A CFI CRYBG2 SLC22A15 FAR2 FRMD4B POMT2 MAB21L2 DNER ZNF594 PCDHGB2 CEP112 FOXJ1 FN3K ADGRB1 MCTP2 LDHB CNOT6 CKMT2 KCNIP3 IGSF10 FANCG SLC38A1 HAVCR1 SHOX2 C3orf80 GPR107 SHFL SAMD15 ZNF678 ZNF83 CUL7 TCIM TMEM143 SDCCAG8 TTLL6 PTPRE CCDC38 ARHGAP35 PCDHB2 NME2 IL18 PFKFB2 SLC25A25 MPDZ H3C13 PDE5A RAB40A MYEOV SMIM10L2A NCR3LG1 NECAB1 FAT3 PDE10A GPR3 ZNF701 ARHGEF10L N4BP2 ERP27 ACTC1 RAI1 DMKN TBX15 BEST4 ZNF547 ACTR3C GOLGA6B GLS H3C6 CSNK1G1 MAP3K12 SIRT5 GAREM2 C14orf132 CLIP4 IRAK1 FH ATP6V0D2 GAS7 POR LIMCH1 CIMIP6 ZNF107 ADHFE1 GNAT1 FASN SERPINA1 LMX1B ZNF112 PFKM LRIG1 UNC119B FAT2 MARCHF10 RYR2 WDR91 EPHA1 PTHLH GLIS2 ALAS2 UGDH DNAH7 GPC6 MYO1C PPEF1 SERPINA3 WNK4 JPT2 TOX FRMD4A SHMT2 CTSO ECM1 UBXN8 YBX3 PSG5 KRABD2 NUP93 ZNF432 ABR SORCS1 HACD1 RGS20 SPSB2 PLPPR1 SLC46A1 SYNGAP1 BACE2 ABCA12 WIPF3 MTNR1A NKX2-5 ZNF273 RBMS2 CHRFAM7A NXPH4 ADORA1 ROR1 UBE2Z CCDC40 IFT81 ADAM10 TRIO TNFRSF10C GNPDA2 FSCN1 CEP290 VSX1 FNDC3A LETM2 SYT8 GLRB TMEM163 ARMCX2 LRRC73 COLGALT2 NFE2L3 CCNJL CES3 LRIG3 PLK5 CLCNKA JAGN1 COX19 KLHL29 COL16A1 CLEC18B EDA2R SERPINA5 C4B HS3ST3B1 SLC6A17 RGPD1 C7orf57 SIPA1L3 TMEM120A ST3GAL6 ATP1A3 BBOX1 ARMC3 SLC7A1 MYORG B4GALNT2 FRAS1 CIB2 TBC1D16 DAW1 ZNF669 CKM CEP170 TPRG1 CEACAM7 TRIM67 SLC26A2 C8orf74 CXCL12 RIC8B GPR37 NUDT7 CACNA1D PLEKHG4B MCF2L2 RAB38 PUS7 TIMP2 ACOT6 PAEP KSR2 FAM81A SLC35F3 DSC3 CYP7B1 BAG2 ZIC5 JHY PCNX2 FAXC NRARP PRR12 FHAD1 NALCN EFHB WNT10A SRRM3 ZNF229 FMNL2 ADCY6 CTXND1 UBASH3B ITGB4 DZANK1 LONRF3 TTYH2 RASAL2 FLNA NCOR2 ACO1 PCDHGC4 HYAL1 STC1 LRRTM4 LYPD1 LCA5 FAM171A1 JRKL RLIG1 KBTBD11 PCDHB8 TGFB2 MMP16 SPECC1
